Paper: PMC10978488
Source: Rummagene, which extracts columns of genes from supplementary tables. Genes are given as human symbols even where the study used another organism, and not in the table's order.

Column: 41366_2024_1458_MOESM1_ESM.docx-1-UCSC_reference_gene_name; 41366_2024_1458_MOESM1_ESM.docx-13-Unnamed_4
Genes (22): SH3RF3, EFHC2, TMIE, ZMIZ1, MBL2, EFCAB7, IWS1, MORC1, JDP2, NUMA1, ASB13, RNF216, LYN, ZNF621, CTTN, PLA2G4A, MMP9, TNIP2, TGFBR2, REST, PTK7, GSPT1
